Paper: PMC7459106
Source: Rummagene, which extracts columns of genes from supplementary tables. Genes are given as human symbols even where the study used another organism, and not in the table's order.

Column: 41598_2020_71180_MOESM1_ESM.docx-2-Site_index; 41598_2020_71180_MOESM1_ESM.docx-3-Site_ID; 41598_2020_71180_MOESM1_ESM.docx-6-Site_index
Caption: emission survey results in 2015, which included 13 different types of emission sources (Table **S1**)  Supplementary information
Genes (16): RPS19 RPS21 RPS15 RPS13 RPS5 RPS23 RPS16 RPS20 RPS26 PSMD1 RPS27 RPS28 RPS18 RPS17 RPS24 RPS25
